Paper: PMC3091863
Source: Rummagene, which extracts columns of genes from supplementary tables. Genes are given as human symbols even where the study used another organism, and not in the table's order.

Column: pone.0019635.s001.xlsx-Sheet1-Unnamed_3
Caption: **Table S1**  Relative telomere length association results from the GWAS and replication populations.(XLSX)  Click here for additional data file
Genes (16): COL4A3, ADAMTS9, UQCC1, BTBD9, PNMA6A, DHRS12, DUSP16, TMOD1, TENM2, SEZ6L, BAALC, SORBS2, ADAMTS12, KBTBD2, CD109, CNTNAP2
